Paper: PMC13479596
Gene lists read by software from the paper's tables and supplementary files (Rummagene). Names were converted to human gene symbols, whatever the organism studied; row order is not kept.

Column: ADVS-9999-e77244-s003.docx-2-Primer; ADVS-13-e77244-s002.docx-2-Primer
Genes (30): ACTA2 TGFB1 ABCA3 AXIN2 DDB2 WNT7B OPA1 DKK1 CDCA7 DUSP5 FN1 MCM6 CLDN4 COL1A1 MCM5 WNT4 PINK1 EIF4E3 FAS BID AQP5 SCGB1A1 XIAP BAK1 PCNA TGFBR2 ATG9B DVL1 SFTPC PMS2
